Paper: PMC9375398
Source: Rummagene, which extracts columns of genes from supplementary tables. Genes are given as human symbols even where the study used another organism, and not in the table's order.

Column: 13287_2022_3107_MOESM8_ESM.xlsx-Sheet1-ID
Caption: to those in UMSC-P4 (Fig. 7a, Additional file 7: Tables S4 and Additional file **8**)  Additional file 8. Table S5. List of transcripts downregulated from transcriptome sequence in UMSC-P9 versus UMSC-P4. Related to Figure 7 and Figure 8
Genes (409): NEK2, NEFH, MLH3, THOC6, HOXD9, SMC3, PLD1, ARRB2, PHF3, CCDC191, ST6GALNAC3, UNC13D, CNKSR2, PCCA, ANXA10, PAIP2B, MKI67, RCOR2, CDC20, FAM117A, IGSF10, TINAGL1, DOCK11, GPBP1, MATN2, IGF2, MPHOSPH9, MYH10, CTSV, ASPM, CCNA1, CEP57, SULT1A3, ZNF334, BMF, ZNF569, SCLT1, SMC2, NUF2, PCSK4, CEP55, GALNT12, FRMPD4, BUB1B, CISH, ZNF277, ZNF302, USPL1, KIF14, KDR, DDX10, GOLGA6L10, PROS1, IK, ZNF23, CEP295, GALNT18, RPP25, SEPTIN7, ADAMTS15, SSB, NIPAL1, CBX2, LDHB, PSIP1, FBXO43, POLA1, CDH18, PTK2B, IL1R1, NDRG2, CENPC, GREB1L, GNL2, RND2, SMC4, MTERF2, ESCO1, PDZRN3, ZNF700, LSP1, KIF20B, SLF1, DEPDC1, MAP2K6, BCL2L11, PNN, NUP107, CLHC1, LARP7, HSPD1, METAP2, PLBD1, LYAR, WDHD1, ANLN, ZBED8, PPIG, GPR85, PLK4, ACTMAP, COL4A6, MSH5, SESN3, GNL3, DDX1, KNTC1, RBBP6, USP16, MNS1, DBF4, IFI16, CCDC150, KCNH2, AK9, PLS1, TBC1D3D, CNTLN, COQ8A, DIRAS3, COL14A1, ZNF300, STK32B, MROH6, SELENBP1, SNX2, AURKB, LIN9, CLMN, PPFIA4, CYP2S1, AGAP9, THNSL1, NPTX2, RHOU, CWC27, CDKN1C, GBP2, SGO2, OFD1, RARB, PIEZO2, CLK1, DEMA1, SOX13, HMMR, RTN4IP1, BUB1, MMUT, NDST3, EPDR1, CEP152, KIZ, PLA2G4A, CDT1, CIP2A, DPYSL4, NPIPA3, DNAJC2, TMEM144, CCDC171, CCDC28A, PALM3, COLEC12, PKNOX2, ROR2, ABTB1, REV3L, IFT80, CCDC77, NME7, CD200, ZNF33B, PLEKHH1, CEP83, CKAP2L, PIM1, PFKFB4, HNRNPA1L2, PRUNE2, ZC3H13, CASP1, HIF3A, ZNF613, SPTBN2, SOD3, LRRCC1, UPF3B, RAB40A, AGAP4, TOP2A, CKAP2, SASS6, CENPE, SLC45A1, ZNF667, MACROH2A2, GSTM1, ZNF146, CPAP, DUSP4, CCDC146, EFCAB7, NUSAP1, HMGB2, ARHGEF26, ZNF195, ZNF227, EPHB6, ANKHD1-EIF4EBP3, ZNF350, XKR5, EPB41L3, KIF11, RASSF2, JAKMIP2, GNRH1, FAM111B, ADGRL2, CEP128, MSH2, USP53, GMPR, RBM41, BAMBI, MFAP1, CSE1L, PDE3B, CEP112, LSAMP, INAFM1, DEK, MTERF1, CWC22, STAG2, CTNNAL1, EEPD1, SLC40A1, MPHOSPH10, DLGAP5, NOL8, HSP90B1, CACNG7, PLS3, RSRC2, RBBP8, ISLR, CNTRL, FBXO32, NAP1L3, NRGN, GDAP1, KIF18A, CCAR1, TOP2B, PTGES, FGF7, CEP70, LUC7L3, ADAM33, TROAP, IFT74, BCHE, ZNF680, PPWD1, PTGER2, ZNF112, ZNF440, EDA, AGAP5, ZNF711, WDR75, SREK1, CRISPLD2, SNRPA, WBP4, PBX1, ATAD2, KIF15, AGER, RNF144A, ADORA1, TPR, PBK, GFRA1, PDS5B, NDC80, THOC1, RPAP3, NDRG1, NOP58, PRXL2A, MGP, PUM3, POT1, TOPBP1, CACNA1A, CENPU, BOC, TNFRSF1B, PDGFD, NAALAD2, SPEF2, ADGRG1, VWA1, LAMA4, FBLN2, POLQ, IFT88, NCAPG, CKAP5, CACNG8, HNRNPH3, CENPF, NASP, ZNF100, RUMY2, ITGB3BP, FANCL, FXR1, NEFM, CCDC18, TTK, OLFML2A, SDK1, SPOCK3, HELLS, ZFP37, ZFP62, LARGE1, TLR3, PIBF1, CIRSR, CEP162, CPXM1, HMGN5, GCA, TMT1A, PLEKHA5, HSPB7, NCAM1, SEMA3D, MIS18BP1, USP1, PCDH9, TXNDC16, BORA, EFEMP1, PNISR, THAP9, LRP4, PREX1, TBC1D31, KCNAB3, MEF2C, AK4, RAD54B, GAS1, SLC14A1, ZC3H15, AKAP12, BLM, FLRT3, ZC3H11A, SULT1E1, LTV1, HSP90AA1, FAIM2, UPF2, PM20D2, VANGL2, CDON, CSDC2, ADAMTS7, MATR3, CEBPZ, CDKN3, CYP27A1, ZGRF1, CRNKL1, MAMDC4, ZEB1, TMEM88, LMO3, OSBPL9, ZNF616, SLX1B, NUDT10, FST, KIF23, PRRT2, MME, PRPF18, EIF5B, DZIP3, NXT2, FRAS1, GNB3, DNA2, GABRE, MYRF, DDIT4L, CCND2, ALDH1A1, HGF, FBLN7, ZNF638, SFXN2, ZNF521

Column: 13287_2022_3107_MOESM8_ESM.xlsx-Sheet1-gene_name
Genes (409): DDIT4L, SOD3, ZNF613, XKR5, HNRNPA1L2, CCDC18, HSPB7, NME7, FBXO43, ANLN, BOC, SOX13, HSPD1, RHOU, TNFRSF1B, NCAM1, RPAP3, GBP2, TLR3, PNISR, CPXM1, PROS1, LYAR, ADAMTS7, DEMA1, EFCAB7, CDT1, ZNF521, PAIP2B, EPHB6, CENPF, GREB1L, PIBF1, MMUT, EEPD1, SGO2, ADAM33, SLC14A1, PLA2G4A, SASS6, ANXA10, DOCK11, KIZ, PFKFB4, KCNH2, TMEM88, POLQ, TOP2B, LRRCC1, LTV1, ZC3H13, EIF5B, IFI16, CKAP2L, ST6GALNAC3, CYP27A1, GALNT12, ADORA1, ZC3H15, KIF15, CKAP2, CTNNAL1, SLC45A1, WBP4, CDH18, MLH3, NUP107, HMMR, IGSF10, EFEMP1, FXR1, FAM111B, OLFML2A, CEP83, ANKHD1-EIF4EBP3, TBC1D3D, IFT88, NOP58, KIF18A, GNL3, FAM117A, GOLGA6L10, ZNF100, TMT1A, DLGAP5, RUMY2, CEP295, RNF144A, NEK2, DZIP3, KIF14, EDA, CACNG8, PHF3, SCLT1, SULT1E1, FRAS1, MNS1, CSE1L, MACROH2A2, PCCA, IK, GNL2, SMC3, THOC1, FAIM2, IFT74, RARB, GNB3, PNN, CCDC77, SNX2, CEP152, LSP1, PPFIA4, PTGER2, DNAJC2, ZNF334, THOC6, ZBED8, NDRG1, DIRAS3, SREK1, PDE3B, SSB, ATAD2, SPTBN2, MPHOSPH10, ZNF667, ADGRG1, DNA2, CDKN3, ZNF195, DEK, PKNOX2, CRNKL1, NDRG2, MKI67, BCHE, SLX1B, FST, MYH10, RND2, SESN3, FGF7, POT1, ZNF616, ROR2, SEMA3D, ZNF300, PBX1, RASSF2, PM20D2, KDR, TXNDC16, PCDH9, RCOR2, OFD1, MIS18BP1, ESCO1, BUB1, ITGB3BP, NASP, PCSK4, ZGRF1, COQ8A, HSP90AA1, PDS5B, CASP1, STAG2, ZNF23, PSIP1, RTN4IP1, ZEB1, PTK2B, LSAMP, CENPU, SLC40A1, CDKN1C, PPIG, CDC20, ZC3H11A, CEBPZ, SPEF2, NDST3, LIN9, HELLS, CISH, CEP70, PIEZO2, LMO3, HMGB2, DDX10, GNRH1, CKAP5, UPF2, COLEC12, SNRPA, TOPBP1, SMC2, OSBPL9, ACTMAP, HIF3A, COL14A1, ZFP62, KIF23, BAMBI, NOL8, TPR, NIPAL1, ADGRL2, HGF, CEP162, ZNF440, PALM3, HMGN5, ZNF146, ZFP37, FBXO32, AGAP4, CYP2S1, CD200, CEP57, NRGN, MAP2K6, CLK1, KIF11, DUSP4, CENPC, KCNAB3, MGP, LRP4, NUSAP1, TROAP, LARP7, MTERF2, SMC4, ZNF302, CLMN, SDK1, GAS1, LAMA4, WDHD1, LDHB, PDZRN3, CNTRL, PLK4, ZNF277, POLA1, CIP2A, CCDC171, NDC80, AGAP5, VANGL2, GPR85, AGAP9, METAP2, RBBP6, MPHOSPH9, CDON, TMEM144, WDR75, CCDC146, CEP112, CRISPLD2, SULT1A3, ZNF227, PUM3, AGER, USP16, GPBP1, MYRF, CTSV, DEPDC1, REV3L, GALNT18, BCL2L11, ZNF350, NPIPA3, GSTM1, LUC7L3, GCA, AK9, MTERF1, MSH2, SFXN2, CPAP, RAD54B, CCAR1, NUDT10, MEF2C, CENPE, GMPR, GABRE, INAFM1, ALDH1A1, NUF2, CCNA1, KNTC1, KIF20B, ZNF680, CEP55, NPTX2, RAB40A, ZNF112, FRMPD4, USPL1, RBBP8, UPF3B, PREX1, AK4, HNRNPH3, USP1, ISLR, PTGES, PBK, CEP128, PRXL2A, PIM1, PDGFD, CWC27, BLM, NEFM, FBLN2, FLRT3, MATR3, SPOCK3, PLBD1, TINAGL1, NAP1L3, THNSL1, DBF4, ZNF700, MATN2, FANCL, CNTLN, ZNF638, MYO18A, CSDC2, CCDC150, ARHGEF26, CBX2, GDAP1, CLHC1, NCAPG, LARGE1, SLF1, ZNF569, DDX1, IGF2, JAKMIP2, UNC13D, BUB1B, CNKSR2, DPYSL4, IFT80, PLS1, ABTB1, CACNG7, MSH5, PRUNE2, PLS3, BMF, COL4A6, ARRB2, ZNF33B, CIRSR, CCDC191, AKAP12, HSP90B1, MME, NAALAD2, EPB41L3, STK32B, TOP2A, PPWD1, MROH6, PLEKHA5, TTK, GFRA1, NXT2, RBM41, RPP25, NEFH, EPDR1, MAMDC4, TBC1D31, VWA1, AURKB, CWC22, FBLN7, IL1R1, PLD1, USP53, RSRC2, PLEKHH1, THAP9, PRRT2, CCND2, ADAMTS15, SELENBP1, PRPF18, BORA, ZNF711, CACNA1A, CCDC28A, HOXD9, MFAP1, ASPM

Column: 13287_2022_3107_MOESM7_ESM.xlsx-Sheet1-ID
Caption: and 414 transcripts were downregulated, respectively, in UMSC-P9 compared to those in UMSC-P4 (Fig. **7**)  Additional file 7. Table S4. List of transcripts upregulated from transcriptome sequence in UMC-P9 versus UMSC-P4. Related to Figure 7 and Figure 8
Genes (220): RAMP1, HHIP, CHST15, SERPINE1, CYB5R1, FAM131B, SRPX2, XYLT1, SLC7A2, SKIL, C3, CPQ, PDIA2, DEGS1, SLCO3A1, DCBLD2, CPEB2, ITGA7, AHNAK2, AGTR1, MAST4, EDNRA, H1-2, PLAT, DUSP6, POU2F2, EXTL1, KRTAP2-3, COL11A1, SRGN, ICAM1, EFNB2, DYNLT2B, ANGPTL4, ADAMTSL4, SLC30A4, WNT7B, HAS2, PDE11A, AHCYL2, CCBE1, LOX, METTL25, SERPINA3, NCALD, TSLP, KLHL27, FAM174A, ANKRD1, ULBP2, RAPH1, GPX3, HLA-B, ADAMTS14, MFGE8, IL6, FMN1, COMP, HIPK2, MILR1, RNF121, ADAM19, TNFSF4, IFNGR2, NCR3LG1, SERPINB7, CYSTM1, WNT5A, NHLRC1, TNFRSF10D, COL4A1, MLLT11, LIMS3, PRDM1, FICD, HECW2, SLC60A2, ITGB8, TNFRSF10A, DNAJB4, CAP2, PCDHGA2, PCDHGC5, CHST7, CLDN1, TOX2, QPCT, VEGFC, LAMC2, IGFBP7, SLC31A2, CDKN2B, ASS1, HERC3, PDCD1LG2, SERINC5, TMEM17, ARPC4-TTLL3, SLC22A4, SPATA31H1, GPR135, CMKLR1, CNTNAP3, CHI3L1, SLC22A15, PSG4, PRDM8, PPP1R3C, B4GALNT1, PTGER4, SCRG1, CTSS, SLC35G2, IL32, RBM14-RBM4, GPR68, CHRNA1, FLVCR2, TMEM62, FMN2, G0S2, COL8A1, FGF5, RBM24, SLC9A7, CLTCL1, HYAL3, ARSB, CELF2, H2BC12, ENPP1, MYPN, ACER2, PLAU, STK17B, PAPPA2, IRAK2, POMK, NALCN, TIMP3, SGCD, CDCP1, L3HYPDH, GREM1, POPDC1, CD274, NMNAT2, MR1, SLC28A3, TGFBR2, KCTD14, SCG5, SERTAD4, STEAP2, PCDH10, HHAT, EPAS1, LTBP1, SEMA7A, PALM2AKAP2, ABI3BP, PCDH7, IRF9, SP140L, TM6SF1, TMPPE, FIBIN, DSP, CHRM3, SSTR1, WNT5B, TNC, CCND1, CCL2, SLC46A3, PCDHGB3, ALPL, MFAP5, MAMDC2, H4C8, MFSD6, MYEOV, H2AC6, F2RL2, COL8A2, SERPIND1, CDKN2A, H4C9, SVIL, ADAMTS12, HTR1B, COX7A1, TIMP1, JCAD, PAPPA, CXCL8, NTN4, TFAP2A, MOK, GPR155, PRICKLE1, AQP1, NTM, H2BC21, LPXN, DTWD2, RIMS1, THBS1, H2BC5, KCNJ2, CCIN, RNF152, HAPLN1, PIK3R3, ALS2CL, LURAP1, SCUBE3, MAP3K7CL, CXCL1, COL25A1

Column: 13287_2022_3107_MOESM7_ESM.xlsx-Sheet1-gene_name
Genes (222): POPDC1, MYPN, KLHL27, KCTD14, SLC35G2, PAPPA, COMP, ASS1, H4C8, PRDM8, SLC60A2, CLDN1, NHLRC1, ANGPTL4, HHIP, PDCD1LG2, LTBP1, COL4A1, TNC, TMEM62, AHCYL2, CHRNA1, H1-2, IRAK2, METTL25, GPR155, TM6SF1, FMN2, KRTAP2-3, PCDHGB3, CAP2, CMKLR1, MOK, F2RL2, PDIA2, SVIL, CXCL8, POU2F2, PIK3R3, TIMP1, CPQ, PCDHGC5, COX7A1, QPCT, FGF5, SLC30A4, PAPPA2, HERC3, GREM1, COL25A1, NMNAT2, PCDHGA2, GPX3, NALCN, EPAS1, ALPL, MFGE8, LOX, CHRM3, CHST15, IRF9, SCG5, SLC9A7, LPXN, CD274, ICAM1, SGCD, SLCO3A1, AQP1, C3, FLVCR2, ARSB, AGTR1, IL6, H2AC18, HYAL3, COL8A1, CDCP1, CPEB2, VEGFC, TSLP, PRDM1, PALM2AKAP2, SLC46A3, WNT5A, IFNGR2, PRICKLE1, IL32, SRGN, RAPH1, ADAMTS14, CLTCL1, RBM14-RBM4, TMEM17, SERPINA3, COL8A2, CYB5R1, SSTR1, WNT5B, CCIN, SCUBE3, ANKRD1, MAP3K7CL, PPP1R3C, G0S2, TOX2, DTWD2, KCNJ2, POMK, CHI3L1, JCAD, H2BC5, AHNAK2, STEAP2, RNF121, ENPP1, TNFRSF10A, MAMDC2, MAST4, HIPK2, ITGB8, PTGER4, TFAP2A, NCALD, DCBLD2, RAMP1, SP140L, TNFSF4, SERPIND1, LURAP1, HLA-B, HECW2, PCDH7, COL11A1, FMN1, SERTAD4, SERPINE1, SLC28A3, CNTNAP3, EXTL1, L3HYPDH, SPATA31H1, MILR1, SLC7A2, LAMC2, FIBIN, ALS2CL, THBS1, RNF152, EDNRA, H2AC6, MR1, TGFBR2, SKIL, GPR135, SEMA7A, CDKN2A, TMPPE, DYNLT2B, CTSS, CCND1, CDKN2B, ADAM19, PLAU, SERINC5, HHAT, LIMS3, NCR3LG1, DEGS1, HAPLN1, CELF2, TIMP3, ITGA7, DUSP6, SRPX2, XYLT1, CXCL1, NTM, PSG4, RIMS1, ADAMTSL4, H2AC19, CCBE1, MFSD6, SLC22A15, ADAMTS12, SLC31A2, DNAJB4, SCRG1, CHST7, NTN4, FAM174A, GPR68, ARPC4-TTLL3, ABI3BP, PDE11A, MLLT11, RBM24, H2BC21, FICD, CCL2, FAM131B, HAS2, STK17B, PCDH10, H4C9, MFAP5, TNFRSF10D, SLC22A4, ULBP2, WNT7B, PLAT, DSP, H2BC12, IGFBP7, HTR1B, CYSTM1, MYEOV, ACER2, SERPINB7, EFNB2, B4GALNT1
